Paper: PMC8518108
Gene lists read by software from the paper's tables and supplementary files (Rummagene). Names were converted to human gene symbols, whatever the organism studied; row order is not kept.

Column: jmotherandchild-24-053.nxml--Unnamed_1
Caption: The list of clinical trials conducted for biological drugs in AD is presented in **Table 4**  List of clinical trials conducted for biological drugs in atopic dermatitis (AD)IL-4RaIL-4IL-5IL-13CRTH2TSLPTSLPROX40IgEJAK1/3JAK1/2JAK1JAK/SYKPDE4IL-12/23p40IL-31RIL-31IL-22IL-17AIL-17C
Genes (13): ALDH7A1, CRLF2, IL13, IL17A, IL17C, IL22, IL31, IL4, IL5, JAK1, PTGDR2, TNFRSF4, TSLP
